Paper: PMC8516976 (part 1 of 2)
Source: Rummagene, which extracts columns of genes from supplementary tables. Genes are given as human symbols even where the study used another organism, and not in the table's order.

Column: 42003_2021_2721_MOESM3_ESM.xlsx-Raw_counts-Gene
Caption: after either 2 (expTreg×2) or 5–6 cycles of expansion (expTreg×5). We detected 85 and **1**  Supplementary Data 1
Genes (682): CD96, CXCR4, HLA-DRB1, IRF3, SMARCA4, CD276, BCL2, PDCD1, IRF9, TYROBP, MAPK12, ITGB2, EBI3, KLF2, FNIP1, ZBTB16, SOCS5, HDAC7, IL17A, MFN2, CD1A, RORA, IRF6, JAK2, CPT1B, LILRA5, CCR4, TIMM17A, MTHFD1, SLC2A11, CX3CL1, FOSB, LAMTOR1, SLC7A5, MPC2, TNFSF9, RPL23, IL17F, GZMA, PIK3C3, WAS, CCR5, ADORA2A, TRAF5, TNF, TNFRSF9, PTPN6, VSIR, TICAM1, SOCS2, CCL1, EGF, MTHFD2, CD4, ITGB8, KYAT1, CD3E, S100A12, RUNX3, CD1D, SMAD2, GRK4, IFNAR1, CLDN7, CXCL10, CCL8, APC, COX7B, CXCL8, CD163, CARD10, SH2D1A, STAM, IL18, TP53, NR3C1, FCAR, PNOC, ARAF, CASP8, CXCL9, NEDD8, PPAT, SERINC3, UBE2I, LIF, POLR2A, FAS, STAT6, ADD1, TRAT1, NBL1, PIDD1, IL4, CD226, ATP5PD, PLCB3, TIMM23, FCRL2, CD209, DVL2, PFKL, BID, CCL11, NAA20, VAV3, SOS2, CXCL1, CXCL12, RAE1, RARB, PYCR1, IL36RN, MAP3K14, ISG15, PRDM1, CD38, CD274, NMT1, PPP2R5D, DHRS4, HK2, HSD11B1, CEACAM3, LDHA, COX4I1, AKT2, NCR3, MS4A2, IL2, ALDOA, TFB2M, PECAM1, IFIT1, ID2, SEC22B, CD160, TOX, LTB, PRF1, LILRB3, CD68, IL34, UBA5, AURKA, TOLLIP, ACACA, UBE2F, IL18BP, LILRA1, PIK3R2, KLRG1, CCL13, IL15, GZMK, TRIM33, SIRPG, IRF1, COLEC12, SPIB, CD19, CISH, ENTPD2, CD22, CD200, IL3, COX19, GOT1, CCL28, SERPINB9, CD3G, TYK2, PGK1, NDUFAB1, CCL26, IL21, MAP3K7, CXCL3, PHGDH, TGFBR2, PSPH, IL1B, GRPEL1, NDUFA1, TFRC, IL7R, CLCF1, IL3RA, IL27, CD33, IL36B, RBX1, RORC, IL2RA, IFI30, PFKFB4, IDH3A, IRF8, CHMP4A, PCK2, SOCS4, BCL2L1, SP100, BLK, CSF2RA, TRAF3, CD27, ACAD10, PDPN, CSF3R, NRF1, HLA-DRA, CCL24, NDUFA2, PCCA, NFIL3, CD3D, PYCR3, CD8A, AHR, FKBP1A, RELA, GZMM, TAOK2, PIK3R3, IFITM3, CTNND1, ACSL5, OAZ1, PDK1, OPA1, DIABLO, CD84, FASN, CD7, CCL2, NCAPG2, IL24, CTNNA1, CD40, NRDE2, IL1R1, ALDH3A2, CS, CD14, PARP1, PPIA, IKZF4, NCAPH, TPR, GRK2, IL6, CMKLR1, IRF5, STAT2, TRIM25, PRKCD, GLS, ATP5MF, PLCB2, LEF1, NCAPD2, PRKAB2, NFATC1, IL23A, RAG2, SMC2, IL2RB, DAP3, MTOR, SIK1, COX5B, PTGS1, GNG10, UBB, IL37, SELL, SCD, CD244, MAP2K2, SIRPA, IL22, IL1A, PTK7, TBP, JAG1, MYC, FCRL3, UQCR10, CCR2, ACOT2, LILRB2, HADHB, SGK3, CBR4, HDAC8, CLDN3, PTGS2, CD6, BATF, GADD45B, SLC3A2, GART, IDO1, TOMM6, STAT3, NME2, KLRK1, ATP5MG, IL31, UQCRQ, RPL3, FOXP3, USP15, STAT5A, PGAM1, PTPRC, FOS, CD52, PLCG1, CXCL14, ICOSLG, VAV1, TBX21, CD86, CSF2, PPP3CA, LRRC32, CCL25, CCL16, TIGIT, ACVR1C, ATG7, RDH5, CPA3, SLC25A6, AFDN, NKG7, HK3, NPRL3, ZAP70, CD40LG, KLRB1, PTGER4, RNASEL, IL5, CCL22, STK11, CCL18, PPARGC1A, NFKBIA, TRIM31, CYBB, JAK1, STAT1, BUB1, IL13, CLDN1, TCF7, MMP9, IL12A, MYL9, PPARD, IFNGR2, PIK3R1, TLR9, TRIM34, FASLG, JUN, IFI6, STK11IP, IGF1R, TRIM22, TNFRSF10B, IL9, MAML2, CXCL16, GNAI2, ERAP2, TCL1A, IL12RB2, TNFSF13B, GPI, TKT, NFATC2IP, LPAR6, ANGPT2, MKI67, SLC27A3, SHMT1, CCL19, CDC26, CXCL11, IL10, STAT5B, IFNA1, HSPE1, FH, KLRF1, SMURF1, CMIP, CSF3, MS4A1, CLDN4, LAG3, PRKCB, TSC2, ABCF1, ALDH8A1, FUT7, PDK3, TIMP1, OAS1, MTHFD1L, SRC, NFAT5, CD28, IKBKE, EGR1, TNFRSF6B, B3GAT1, ALDH1L1, SLAMF6, PSMA3, ACADVL, SRR, TRIM10, CTLA4, CEACAM1, TLR4, PTCD1, PPARA, NDUFA6, BCL6, IL6R, LDHC, TFDP1, CCL5, AKT1, HSPA9, CLDN23, LAT, NRP1, CDKN1A, ACSF2, USP18, PYCR2, MDFIC, IL2RG, ICOS, RDH10, SMAD5, CXCL2, CD69, CD8B, COX6B1, SHMT2, IL1RN, MTHFS, CD247, RIMKLA, RAC2, NFKB2, IL11, CCL15, BATF3, IL12RB1, COX7A2, MAGED1, PFKP, CCL20, GNLY, OASL, CCL14, HLA-E, COX16, MCAT, MT2A, FLCN, KLRD1, IL25, CDC42, MTCP1, JUNB, IRF7, HNF1A, LILRB4, CCL7, COXFA4, G6PD, CCR3, IRF4, TNFRSF18, DUSP1, PROCR, IFNB1, OXSM, IKZF2, WDR45, CD9, DDIT4, HAVCR2, OAS3, MID1IP1, LAIR1, TRAF6, PTK2B, CCR6, SDHA, MAX, SERINC4, CCL17, NCR2, IL36G, MICOS10, SMAD3, NT5E, PSMA6, GATA3, LAMP1, PRICKLE3, MR1, CD99, SERINC1, GLS2, CKAP5, CRLF2, STAT4, RDH14, XAF1, ACVR1B, DHFR2, CTSW, IL17C, CXCL6, ACVR2A, ADAR, CXCR5, HIF1A, PDHA1, CXCR6, IL20, C3, UBE2V1, CCL23, IL10RA, OMA1, EOMES, IFI35, IL36A, DOCK2, PTGDR2, IL33, GFER, TRIM26, IL26, ATP6V1F, TGFB1, PSAT1, MDH2, IL19, MAML3, CCR8, NOTCH2, TLR2, SELPLG, TERT, MS4A4A, CD300C, FYN, GZMH, SDHB, ICAM1, PML, SLC2A2, IL12B, COX7C, AREG, RARG, IFIT3, PDCD1LG2, PLA2G4B, MAP2K7, CCR7, ALDOC, GFM1, CTSD, CASP3, NME1, TNFRSF4, CPT1A, CXCL5, TGIF2, CCL27, TET2, ALDH1L2, NCAM1, DLL1, NCR1, HACD4, GZMB, SLC25A20, NEK2, NOD2, IL6ST, OAT, CREB1, OAS2, NOTCH1, IL4R, SLAMF7, CD300LF, IL7, CXCL13, LAMP2, BTBD6, ENTPD1, MTHFR, ITGAM, CD300E, IFNG, MX1, SIGLEC5, SKP1, COX6C, MMP2, IFIT2, IL16, CXCR3, FUT4, NCOR2, CCNC, NSD2, LEFTY1, NRL, RAI1, IL32, IDO2, ATG14, SH3BP2, SLC2A1, TNFRSF11A, HLA-DQA1, PKM, CTNNB1, MAPK3, FOXO1, IL38, SIGLEC10, LCK, TGFBR1, CX3CR1, PDGFRA, HDC, TREM1, CIITA, LNX1, LTA, FPR1, IFNGR1, RPTOR, HMGCR, PSMB10, SGO2, IL21R, NDUFB9, MAF, CALM1, MIF, DECR1, TBC1D10B, PPT2, TNFRSF17, PTGER2, IL23R, TFAM, DGLUCY, PSMA2, CCL21, CHMP3, CD80, ACTN1

Column: 42003_2021_2721_MOESM3_ESM.xlsx-Normalised_counts-Gene
Caption: after either 2 (expTreg×2) or 5–6 cycles of expansion (expTreg×5). We detected 85 and **1**  Supplementary Data 1
Genes (623): BCL6, WDR45, S100A12, BID, IL18BP, ACAD10, FASLG, TOMM6, SIGLEC10, PPAT, SMAD2, SH3BP2, IRF4, CXCL13, CD226, PTK7, OAS1, HLA-E, MAP2K7, IRF6, CXCL5, CIITA, SLC2A1, CXCL14, IL1R1, XAF1, SIRPG, HIF1A, STAT1, JUNB, SDHB, NFAT5, TBX21, TFAM, C3, IGF1R, STAT4, GART, CD276, FAS, CD14, PDHA1, BUB1, CCR7, ARAF, KLRD1, IL9, MCAT, ATP5MF, IL21R, BTBD6, UQCR10, PRF1, AHR, PTPN6, GATA3, ISG15, IL37, CCR4, MTHFR, MMP2, IRF1, MTHFD1L, PRICKLE3, IL2RB, HAVCR2, STAT5A, PNOC, LILRA1, IL31, MPC2, DOCK2, CEACAM1, GLS2, COX6C, TIMM17A, CCL26, GNAI2, TRAF3, IL10RA, MKI67, USP15, CCL19, ACSF2, CBR4, SMC2, FOSB, TET2, TOLLIP, CCL16, IL3, PLCG1, VAV1, TKT, COX19, TCF7, LIF, ATG14, CLCF1, ENTPD1, NR3C1, PTGER4, AFDN, SELL, MID1IP1, GZMK, PTK2B, IL7, NFATC2IP, SIK1, MTCP1, EGR1, TAOK2, TGFBR2, NOTCH2, CHMP4A, CCR8, DHFR2, PSMA2, RARG, RPTOR, RDH5, FCRL3, OASL, AREG, MAML2, IL22, KLRK1, SLC2A2, CD3G, CYBB, IL2RG, CCL8, ALDH8A1, LAIR1, RNASEL, CTSD, PYCR3, DECR1, CXCL2, TIMP1, RAI1, GNLY, IL13, HK2, MAX, MR1, DDIT4, PTGDR2, RAC2, MFN2, IL18, LILRA5, USP18, MAP3K14, IFIT3, MAP2K2, IL12B, ITGB8, FOS, BCL2L1, CCL11, ZBTB16, PSPH, CREB1, APC, CLDN4, PTGS1, SP100, ACVR2A, SLC3A2, CD40, TGIF2, KLRB1, MYC, SMAD3, IL1A, FNIP1, JAK2, LTA, CMIP, MAPK12, IDO2, CX3CR1, IFNAR1, ACTN1, IFIT2, PGAM1, MAP3K7, NCR3, KLRG1, HNF1A, CD3E, IL38, TNFRSF18, IKZF2, MAML3, ACOT2, CCR3, TNFRSF6B, RARB, OAS2, CISH, GNG10, DVL2, STK11, ICAM1, CD4, TNF, IL17C, ACSL5, IL36RN, PLCB2, STAT5B, IL5, TNFRSF9, CD6, TFRC, SLC25A6, ACACA, FCRL2, DHRS4, IL10, SLC7A5, IL23A, CX3CL1, CTNND1, OXSM, NRP1, GOT1, IFI30, DIABLO, CDKN1A, MAF, PDCD1, LAG3, KYAT1, TLR4, IL4R, NDUFA2, STAM, FUT7, GRPEL1, UBE2F, TRIM25, UBE2V1, MDH2, SRC, TREM1, PTGS2, TRAT1, ICOSLG, BCL2, NEDD8, FLCN, PTPRC, PPIA, IFI35, GZMM, PRDM1, EBI3, PDK1, IFNGR1, ADD1, LPAR6, LRRC32, CD68, FASN, SOCS5, COXFA4, COX16, TNFRSF11A, CD96, CASP8, PDK3, SMAD5, KLF2, PCK2, CXCL8, TGFBR1, OMA1, CXCL16, FKBP1A, CCR2, IL32, VSIR, MS4A4A, RPL3, HLA-DRA, SLC27A3, CLDN23, CD3D, CXCL10, ADORA2A, PPP3CA, TNFRSF4, IL20, WAS, PHGDH, OPA1, IL21, IL15, MTHFS, CD22, CD7, IL16, MTOR, AKT1, SOCS2, CCL5, SH2D1A, JUN, ZAP70, IFNG, TGFB1, CD8A, ACVR1C, GZMA, NRL, TYROBP, COX7A2, TP53, HDAC8, CD247, TFDP1, IKBKE, CTLA4, RDH14, CD200, NRF1, IL6R, TNFRSF17, COX5B, ITGAM, CD1A, IDO1, PPT2, DGLUCY, OAT, PCCA, IL36A, RAE1, FCAR, ATP5MG, PIDD1, SHMT2, ATP5PD, BATF, GZMB, CCNC, RIMKLA, LEFTY1, DUSP1, TRIM31, SERINC1, PSMA3, SHMT1, ID2, RAG2, CPT1A, TICAM1, ATG7, ATP6V1F, LAT, PRKAB2, NCOR2, CD209, NMT1, TRIM22, CXCR4, CXCL9, PFKP, LTB, IL2, HSPE1, STAT2, LEF1, ICOS, IL24, NME1, CCL25, UQCRQ, NAA20, CD52, MDFIC, IL12A, IFNA1, FUT4, SRR, NCAPG2, PFKFB4, TRAF6, PTCD1, PYCR2, RUNX3, FYN, MAPK3, IL4, LDHA, MICOS10, MT2A, NPRL3, LILRB3, IRF5, CCL15, NOTCH1, ANGPT2, FOXO1, IL33, NME2, CD274, TSC2, IL25, TCL1A, CCL13, AURKA, PDCD1LG2, CPT1B, CCL28, CCL22, TRAF5, FOXP3, IL26, PSMA6, IL7R, CASP3, IL1B, PSAT1, CCL1, SMARCA4, MIF, CD40LG, IRF7, PARP1, SOS2, CRLF2, SLAMF6, CTNNB1, PECAM1, IL3RA, CTSW, SKP1, ALDOA, GRK2, RORA, NDUFB9, CDC42, NCR1, PRKCB, ADAR, RDH10, CKAP5, IFITM3, PML, TNFSF13B, CD28, SELPLG, HSPA9, HACD4, CXCR6, COX4I1, GPI, CXCL11, CCL18, LAMP1, AKT2, ITGB2, CCL2, MTHFD2, CCL17, IFI6, CD9, DAP3, TRIM10, TFB2M, CDC26, PPP2R5D, NSD2, GLS, COX6B1, CCL20, MTHFD1, CD27, CPA3, CSF3R, HSD11B1, IL12RB2, HDAC7, NFIL3, NEK2, MX1, CD84, CS, PIK3R1, CD80, COX7B, GADD45B, CTNNA1, SLC2A11, PRKCD, PSMB10, NDUFA6, TRIM33, HLA-DRB1, RORC, LAMTOR1, CXCR5, GFER, SLC25A20, PGK1, SOCS4, TNFRSF10B, CD69, IL17A, ACADVL, PYCR1, TIGIT, CHMP3, NCAPD2, CD163, RELA, MYL9, SCD, IL12RB1, PFKL, PDGFRA, IDH3A, ALDOC, TLR9, IFNGR2, TOX, ALDH3A2, BLK, CCL14, IRF9, NOD2, CCL23, SMURF1, CD99, GZMH, NCAM1, PPARD, IL1RN, LCK, OAS3, UBE2I, SERINC3, ACVR1B, NKG7, CD160, TLR2, CCR5, NFKBIA, RPL23, PKM, SLAMF7, LAMP2, SIGLEC5, NDUFAB1, TIMM23, TYK2, JAK1, PTGER2, CCL21, MMP9, CXCR3, RBX1, VAV3, IFNB1, STAT3, CD86, IL23R, CXCL6, FH, CD244, CALM1, HMGCR, CXCL1, HLA-DQA1, COLEC12, NFKB2, MAGED1, TPR, CMKLR1, TRIM34, GFM1, CXCL3, IKZF4, SEC22B, STAT6, TRIM26, IL17F, SGO2, SERPINB9, CD8B, IL2RA, NCAPH, IRF3, PIK3R3, NFATC1, SGK3, BATF3, TNFSF9, HADHB, COX7C, IL6ST, HDC, NT5E, PIK3R2, NBL1, CD33, CSF2RA, ERAP2, UBA5, NDUFA1, CCR6, IFIT1, CSF2, CD38, SIRPA, PPARA, PIK3C3, CD19

Column: 42003_2021_2721_MOESM3_ESM.xlsx-Ex_vivo_vs_expTregx2-Gene; 42003_2021_2721_MOESM5_ESM.xlsx-Figure_4a_Nano_Volcanos-Fig_4a_Ex_vivo_vs_expTreg_x2
Caption: after either 2 (expTreg×2) or 5–6 cycles of expansion (expTreg×5). We detected 85 and **1**  Supplementary Data 1
Genes (556): TYK2, OASL, IL20, TRAF6, OPA1, IL18, COXFA4, MAP2K7, NFAT5, PRDM1, TCL1A, CBR4, DVL2, BCL2, SH2D1A, CASP8, RBX1, PHGDH, PTGS2, NKG7, SLAMF6, GOT1, PCCA, CCL22, MTHFD1, FLCN, TICAM1, NMT1, CASP3, CCL19, SMAD3, IL4, NDUFAB1, GFER, CREB1, IDH3A, STAT4, ADORA2A, SERINC3, SRC, NME2, CISH, PRF1, TAOK2, AKT1, MAF, ERAP2, IL18BP, NFKBIA, UBE2V1, SEC22B, LDHA, LAMP1, SHMT1, OAS3, IFI35, IL23A, ALDOA, ATP6V1F, FOXP3, RPL23, CRLF2, PSMA3, SOCS2, GZMB, ADAR, CHMP3, MAP2K2, SMAD5, TFDP1, CXCL1, CTSD, GLS, COX16, HDAC7, ALDH3A2, RAC2, ATG14, NOD2, IL2RG, TNFRSF11A, PTK2B, CXCR5, CXCR3, PSMB10, IFNG, RDH14, PFKP, SIGLEC10, PPARD, PTGDR2, PIK3R3, FNIP1, SRR, HDAC8, CCR7, SMC2, MS4A4A, CD69, IDO1, ACVR1B, PCK2, HAVCR2, HNF1A, MPC2, PRKCB, IL2RB, IRF9, SMAD2, GFM1, FKBP1A, RAG2, SELL, ACADVL, CALM1, SLC2A2, SOS2, IL21R, NCAPG2, CD163, IL4R, BCL2L1, ENTPD1, CLDN23, CCL23, PYCR2, MT2A, SDHB, IFNB1, TNFRSF6B, OAS2, FASN, TOLLIP, COX4I1, PLCG1, LAMP2, TNFRSF18, TP53, MTHFR, AURKA, CCL11, NRP1, SLC2A11, CCNC, PIK3R2, PIK3R1, COLEC12, PSMA2, UQCRQ, TIMP1, CD226, APC, AHR, ITGB2, NEK2, ZAP70, CDC42, CXCL2, RELA, IL12RB2, FUT4, IKZF4, UBA5, CD80, IL13, CIITA, KLRG1, COX7C, AREG, ALDH8A1, RORA, TSC2, IRF3, GART, IL7, CPA3, NOTCH2, SGO2, IL6ST, SERINC1, CD4, FCAR, DIABLO, IFIT1, HSPE1, IL21, ID2, CD28, CHMP4A, STAT1, PDK3, SLC25A6, CCR4, MTHFD1L, FOXO1, MFN2, TFAM, IRF4, CD9, PARP1, LRRC32, BATF, TCF7, PIK3C3, TIGIT, IL15, PPP3CA, KYAT1, COX6B1, MDH2, FOS, PPAT, DECR1, NCR3, SIK1, VAV3, NPRL3, MTOR, PYCR1, IL7R, RNASEL, RORC, NDUFB9, PDHA1, TGFB1, TFRC, PSPH, CXCL11, IFI6, NDUFA2, NEDD8, CCR5, LAIR1, CSF3R, CD1A, CCL21, PTGER4, IL37, HIF1A, UBE2F, SGK3, CTNNA1, USP15, LAMTOR1, NFIL3, DAP3, CD6, CD38, IL2, DOCK2, DDIT4, CKAP5, AFDN, IL3RA, JAK1, GZMK, NDUFA1, CCL8, PSAT1, CD27, SLC25A20, GNG10, ACOT2, IRF1, ZBTB16, PLCB2, NRF1, CCL25, TGFBR1, NFATC1, CXCL9, CD3D, AKT2, SHMT2, PDK1, WDR45, MMP9, MDFIC, NOTCH1, SLC2A1, ATP5MF, NRL, CD276, STAT2, GRK2, DUSP1, WAS, ICOS, LILRA1, KLRD1, IL16, MAP3K14, CD52, HLA-E, IL1R1, ACTN1, NR3C1, CXCL3, IKZF2, CCR2, IL1A, ACVR2A, MKI67, TGIF2, MAX, FOSB, ARAF, PRKCD, ACAD10, OAS1, CD40LG, CXCL10, PDCD1LG2, BID, TOMM6, CD247, IFITM3, CLCF1, CCL18, TIMM17A, MTHFS, ITGB8, HADHB, NCAPD2, COX19, PTPRC, EGR1, MID1IP1, TRIM26, NAA20, STAM, NDUFA6, PIDD1, ACVR1C, FAS, TBX21, CDC26, MAML2, TRIM22, ALDOC, PFKL, OAT, IFNGR1, PTGER2, GZMA, IRF7, IFI30, BATF3, LPAR6, FUT7, SOCS4, SELPLG, ATP5MG, RDH5, MAML3, MAPK3, TLR4, GZMM, LILRB3, TET2, NFKB2, TNFRSF9, PPARA, KLF2, LTA, PFKFB4, CCR8, IL12A, LAG3, RAE1, CD200, RDH10, RARG, TRIM34, LCK, ITGAM, CCL15, MYC, ATP5PD, IL17F, PSMA6, CTLA4, SERPINB9, TLR2, PTCD1, CMIP, GNAI2, TRAF5, SKP1, COX5B, UBE2I, NCAM1, ICOSLG, GATA3, IL10, IL23R, SP100, CD3E, CXCR6, STK11, LIF, SH3BP2, STAT3, TNFSF13B, HSPA9, IL10RA, NME1, PGK1, SMURF1, RPTOR, MX1, SLC7A5, IL36A, MAGED1, TOX, KLRB1, IFIT2, ADD1, ACSL5, XAF1, TNFRSF4, CX3CR1, HLA-DRB1, CTNND1, TRIM25, FH, IL12RB1, TPR, CCR6, IL3, CEACAM1, PKM, RPL3, PTGS1, HK2, OMA1, HLA-DRA, CTNNB1, IL12B, MAP3K7, DGLUCY, MTCP1, ACACA, IFNA1, PYCR3, SLAMF7, TFB2M, PPT2, SIRPG, IKBKE, CD8A, CPT1A, CPT1B, CXCL14, SMARCA4, CCR3, NT5E, RAI1, CTSW, RUNX3, PRKAB2, COX6C, NFATC2IP, IGF1R, UQCR10, PRICKLE3, SLC3A2, VAV1, STAT5A, CD274, SCD, CCL20, COX7B, CDKN1A, CD99, MTHFD2, STAT5B, HACD4, COX7A2, STAT6, TRAF3, IL32, TKT, NSD2, TGFBR2, MAPK12, MMP2, JUNB, CCL5, PTPN6, GADD45B, TNFRSF10B, HMGCR, CXCR4, IL1RN, ACSF2, GPI, ISG15, IL33, BCL6, SOCS5, TRAT1, LEF1, JAK2, ANGPT2, PML, CD40, NCOR2, PPP2R5D, LTB, CD68, TIMM23, PPIA, CD7, MR1, MIF, JUN, ATG7, BUB1, SLC27A3, ICAM1, CD8B, CD3G, IRF6, IL26, TNF, NCAPH, GRPEL1, CCL17, TYROBP, IFNAR1, CD84, IFNGR2, CS, CCL28, EBI3, IL6R, OXSM, MCAT, CD14, PGAM1, CD33, CXCL8, LAT, FYN, BTBD6, DHRS4, CD96, IRF5, IL2RA, TRIM33, CD86, TNFSF9, DHFR2, FCRL3, VSIR

Column: 42003_2021_2721_MOESM3_ESM.xlsx-Ex_vivo_vs_expTregx5-6-Gene; 42003_2021_2721_MOESM5_ESM.xlsx-Figure_4a_Nano_Volcanos-Fig_4a_Ex_vivo_vs_expTreg_x5-6
Caption: after either 2 (expTreg×2) or 5–6 cycles of expansion (expTreg×5). We detected 85 and **1**  Supplementary Data 1
Genes (540): CCR4, TRAF6, IL18BP, CIITA, SLAMF6, USP15, LAIR1, KLRD1, EGR1, IFNAR1, PRKAB2, SGK3, IL6R, TFDP1, NPRL3, SEC22B, TNFRSF10B, SKP1, PGK1, HK2, TNFRSF4, CISH, PML, ZAP70, IKBKE, CTLA4, SMC2, TNFSF13B, IL12B, TNFRSF18, PIK3R1, MAML2, CCR2, APC, IFIT2, CCL8, MAX, MMP9, COX6C, ITGB2, FOXP3, COX6B1, LRRC32, STAT6, PDCD1LG2, PTGER2, BUB1, PIK3R3, RAE1, OAS2, AURKA, FOSB, NCAPH, CBR4, CD38, SCD, ACAD10, NCR3, DHRS4, SOCS5, IFI6, MT2A, TIMM23, IL12RB2, IFNA1, OAT, CD33, LAMP1, CTNND1, SERINC1, TPR, COX16, TLR2, SLC7A5, CSF3R, FOXO1, WAS, PSMA6, PLCB2, HIF1A, ACACA, LAT, CALM1, PIDD1, CASP3, LEF1, PPARD, NT5E, TYROBP, ID2, TNFRSF9, GNG10, PSPH, SHMT1, GFM1, IL7R, HSPE1, IRF9, TRAT1, NOTCH1, IL26, IFIT1, DHFR2, STAM, IL23R, TGFBR1, TFB2M, ATG7, IL4, MPC2, CXCL10, NEDD8, CD276, VAV3, SH3BP2, CEACAM1, NCAPG2, IRF1, IL23A, CCL28, IL6ST, CREB1, NFKB2, VSIR, MDH2, ICAM1, CKAP5, CDKN1A, PTGDR2, PSMA2, NRF1, BID, HDAC8, FNIP1, TOMM6, STAT3, PIK3R2, CLDN23, TIMP1, IRF7, NCOR2, RDH14, AHR, COLEC12, CD27, FYN, STAT2, TFRC, TNFSF9, IFI30, RUNX3, IL21R, OMA1, IRF4, GRK2, RAC2, IL16, SERINC3, SMAD5, UBA5, CD40, TCF7, IL13, GART, GZMB, SMURF1, ALDH8A1, NEK2, CD3D, SMARCA4, DVL2, DAP3, GZMM, CCL23, SP100, PFKP, STK11, CXCR4, MTOR, MAP2K2, ICOSLG, CD52, DIABLO, OPA1, DDIT4, FAS, IL12RB1, CTNNB1, PCCA, LPAR6, JAK1, BATF, SLC25A6, CD40LG, CCL15, TBX21, SLC2A11, SRR, SIGLEC10, NFATC1, PPT2, RELA, OAS1, IL15, OXSM, CXCL11, IRF6, PPARA, CD9, TYK2, PDK1, CHMP4A, COXFA4, COX5B, IL17F, SOCS4, HDAC7, PSAT1, RAI1, CXCR3, NRP1, CD96, IL32, FOS, PTPRC, MAPK3, ADAR, GRPEL1, CCL11, TAOK2, JUN, MTCP1, ADD1, TRIM22, CXCL3, MS4A4A, PKM, CCR6, PGAM1, IL4R, LTB, CLCF1, HLA-E, MID1IP1, CD80, UBE2F, ACOT2, PPIA, PCK2, RPTOR, IFITM3, PYCR2, CXCR5, PTCD1, TSC2, NSD2, NDUFA1, OASL, ZBTB16, SIK1, MTHFD1L, CTSD, IL2RG, ALDOC, IFNB1, PYCR3, IL21, NAA20, COX4I1, CPT1A, SLC2A2, IL2RB, DGLUCY, STAT1, ACADVL, CXCL1, PLCG1, COX7C, HAVCR2, IL2RA, CCL25, MYC, NDUFA6, CCL17, SLC3A2, CCNC, NME1, NDUFB9, CD7, PARP1, IL12A, NCAPD2, TRAF3, ERAP2, ACVR1C, CCL18, OAS3, AREG, SLAMF7, FCAR, JUNB, COX7A2, IL7, CPT1B, PHGDH, UBE2V1, SOS2, CCR5, IL33, JAK2, PRICKLE3, CTSW, RPL3, MTHFD2, MAP2K7, HSPA9, IL1RN, TRAF5, CSF2, XAF1, MKI67, GFER, IFNG, CCL19, NMT1, HACD4, PDHA1, GNAI2, CCR8, NFKBIA, SELL, FUT7, ANGPT2, TNF, MR1, NDUFA2, ACSL5, FKBP1A, MTHFS, AKT1, MTHFR, UQCR10, IDO1, MAGED1, TET2, SLC2A1, ATP6V1F, LTA, GPI, IFNGR2, PTK2B, RPL23, CCL22, CD69, CCR3, IRF5, RNASEL, IRF3, ACSF2, CS, ACVR2A, IL3, SMAD3, TOX, NME2, CD86, PTGER4, ACTN1, CXCL14, ENTPD1, IL2, CD3E, BCL6, FCRL3, RDH10, GATA3, NR3C1, MAP3K14, AKT2, ATP5MF, CD14, IFI35, PTGS2, LILRA1, LDHA, MFN2, NFIL3, IKZF2, RORA, MAF, SGO2, SH2D1A, IL1R1, ITGAM, CD247, ACVR1B, CDC42, MX1, LAG3, HMGCR, PPP3CA, CCL21, PSMB10, SMAD2, TP53, TNFRSF6B, VAV1, CASP8, KLRB1, PDK3, CD226, RORC, TKT, PTGS1, FUT4, TGIF2, IL20, HLA-DRA, LIF, TRIM26, PPAT, TICAM1, EBI3, PFKL, BCL2L1, FASN, IFNGR1, BTBD6, KYAT1, TLR4, TGFBR2, PRDM1, SLC25A20, IKZF4, KLF2, TOLLIP, CD163, CCR7, TIMM17A, CTNNA1, DOCK2, GLS, HLA-DRB1, TGFB1, CD8B, COX19, FLCN, PTPN6, LAMP2, IDH3A, UBE2I, STAT5B, CXCL9, GZMA, COX7B, SOCS2, RBX1, LILRB3, PYCR1, ATP5PD, CD3G, CDC26, CD84, ATP5MG, PSMA3, RARG, STAT5A, GZMK, NDUFAB1, TRIM25, CCL5, ALDOA, CMIP, LAMTOR1, ARAF, CD99, BATF3, TNFRSF11A, SLC27A3, DECR1, FH, WDR45, PRF1, NFATC2IP, NFAT5, CD200, GADD45B, GOT1, CD6, DUSP1, KLRG1, SDHB, ALDH3A2, SIRPG, MIF, TRIM33, CD8A, MAPK12, ITGB8, HADHB, CCL20, CD1A, NKG7, LCK, CXCL2, SERPINB9, IL36A, TIGIT, MAP3K7, ISG15, CXCR6, SHMT2, CD4, AFDN, IL10RA, BCL2, ICOS, ADORA2A, CXCL8, TFAM, UQCRQ, CPA3, PRKCB, PIK3C3, SELPLG, ATG14, CD28, TRIM34, STAT4, PPP2R5D, CD68, PFKFB4, NOD2, CX3CR1, PRKCD, IL1A, MAML3, NOTCH2, MTHFD1, CHMP3
